Source: Rummagene, which extracts columns of genes from supplementary tables. Genes are given as human symbols even where the study used another organism, and not in the table's order.

Genes (52): A1BG ACTA1 AHSG AMBP APOD APOH ARSA ARSB ASAH1 AZGP1 CD14 CD44 CD59 CETP CNDP2 CPQ CSE1L CSTF2 DPP4 DUOX1 DYRK3 ELF1 GAA GGH HEG1 HNRNPM IGF2R KNG1 KYNU LAMP1 LAMP2 LRP2 LYVE1 MACC1 MGA ORM1 PIGR POLR2A PROCR PROM1 PSCA PTGDS RTL9 SERPINA1 SIX3 SULF2 SZT2 THRB VASN YAP1 YIPF3 ZG16B
Column: pone.0117169.s006.docx-0-Accession
Caption: performed shotgun proteomics coupled with stable isotope labeling for quantitative analysis. As shown in **S5 Table**  The quantitative shotgun analysis provided more than 100 identified proteins with different expression.(DOCX)  Click here for additional data file

Paper: PMC4323104
